Source: Rummagene, which extracts columns of genes from supplementary tables. Genes are given as human symbols even where the study used another organism, and not in the table's order.

Genes (22): IL5RA, CD28, IL2RA, COL1A2, MUC1, IL4, IL5, LAMB2, IL2RB, IL4R, IL2RG, THBS3, LAMC2, IL2, CD80, VTN, CD86, LCK, LAMC1, IFNG, CD40LG, LAMB1
Column: 1753-6561-1-S1-S90.nxml--Gene
Caption: results of a multipoint linkage analysis for the 23 genes are shown in Table **1**  eQTLs of Genes involved in the Inflammatory response pathwayLAMC1LAMB1LAMC2COL1A1 aCOL1A2IL4RIL2RGVTNLCKIL2RBCD86CD28CD80IL4MUC1IL2CD40LGIL5THBS3IFNGIL2RAIL5RALAMB2

Paper: PMC2367538
